Paper: PMC12771358
Gene lists read by software from the paper's tables and supplementary files (Rummagene). Names were converted to human gene symbols, whatever the organism studied; row order is not kept.

Column: mmc1.xlsx-Supplementary_Table_1_DEG-ID
Genes (1556): PGF NOXA1 H4C8 CES2 GSG1 SLC39A5 AFM ENPEP WFIKKN1 CPA4 TMPRSS11A CUBN SULT1E1 GAL3ST1 VSIG2 PIMREG SLC8A1 SHISA8 FMN1 CFH ASGR1 COL11A1 PAMR1 CPNE5 NR4A2 SERPINA11 SPOCK3 VIPR1 CYP1A1 IYD CHRM4 APOC3 SPATA25 GADD45G GPR176 GJB1 COL5A1 ACTG2 SLC22A11 RASA4 SP6 SHC4 ETV7 ARHGEF17 TMC5 SLC67A1 PSTPIP2 GYS2 LIF ABCC3 CASZ1 IHH SLC27A2 FBP1 SLC17A3 TARP TPM4 MEP1B LRAT MAF MUC5AC ASB9 DDIT4L AKAP7 CEBPA ENPP2 SNCA CYP8B1 CYP3A5 SLC17A4 DEPP1 PCSK1N PCSK9 RNASEL SLC16A9 HSF4 APOA4 IRAK1BP1 TMEM253 KRTAP2-3 APBA2 RBMS3 UGT2A3 ZNF804A CCBE1 TMEM82 VSIG10L SPIRE2 SLC40A1 GLYATL1 GCKR ADARB1 TIMP2 RTL9 HACD1 TINAGL1 ATP2A3 AQP11 C11orf71 TMEM154 ANKS1B FOXD3 SAMD4A PIPOX DCLK1 SLC31A2 PSD4 SLC37A2 RAPGEF4 SYNPO NXN BCL2L10 REEP6 LAMB3 ABCB4 KRT18 CHRNB1 BASP1 ABL2 SLC6A17 MYBPC1 CACNA2D4 KCNK5 TP53I3 ANKRD23 AOX1 HGF NRXN2 UGT2B4 CREB3L3 DNAAF19 ZMYND15 TTC22 SEMA5A RELN SV2B ADSS1 SPTLC3 MYL9 RASGEF1B TMEM266 SYNGR1 TMEM37 IGSF22 DCDC2 HMGCS2 C3orf85 FUT6 CRYL1 ACADSB GDF7 TRPC6 FCGBP MXRA5 NACAD SULT1C2 PLAAT4 SLC5A1 SULT1B1 GDF6 FABP3 LRRK2 P2RX5 DIRAS3 BTG1 UCP2 CYP2C8 F5 AGT PALM3 ADAMTS5 C1QTNF1 LRP8 SLCO2B1 TNNC1 SLC45A3 FRMD5 P2RY4 SYT7 IL12RB2 SCGN MTSS1 SPINK5 TIAM1 EFS NPTX1 ATP1B1 CCR6 HHIP ALPL DDC BDNF CD1D SHE KLHL13 ALB UGT2B7 MYRFL ZDHHC23 PLCXD3 CYP2B6 ACSBG1 LIPG PARVB TTYH1 PDE3A GSN ABCA6 PPARGC1A LMOD1 CLCN1 DENND2A UBASH3B SERPINA4 TMEM100 BTNL8 SIPA1L2 CHD9NB SLC2A2 C4B TNFRSF11B CFB DBN1 AICDA CD302 PRR18 TRPC7 ERICH4 ALDH3A1 BMP8A CLDN2 ABI3BP MRO TM4SF5 AFP WNK3 NR1H4 SDCBP2 HAAO LRP1 GNG4 POU2AF3 TRHDE KYNU ANXA8 FGGY GLDN APOH RASGRP1 HBA1 MANBA SDR16C5 SERPINA1 PRR15L MALL PRICKLE4 ALDH6A1 LGI1 DNAH3 CAPN3 CRHR1 CNN1 PDE8B STAT4 IL2RG TDO2 ATP1B2 SLC16A12 MX1 CPN1 LUZP2 FILIP1 ELN HP TNFRSF14 TMTC1 RNASE4 ZBED2 MGAT4A SMIM31 GSTA2 PCK1 MYH7 ALKAL2 APOC1 SLC5A12 IL6R ATRNL1 SEMA3F H3C10 LGALS4 C17orf113 ALDOB GPR63 SCIN ZBTB7B PLD1 KIF5C BAIAP2L2 FMO5 FXYD3 SMLR1 ST18 SYN2 NTN4 NALCN CORO2B CNKSR3 HSD3B1 CD200 AGTR1 RIBC2 SH3BP4 EDN1 SAA2 TAT CEP112 CLMB NLRC4 BCL2L11 SLC7A5 HAP1 NFE2L3 FAM229A IL33R CACFD1 SLC7A8 CAVIN3 TNFRSF1B MASP1 CPB2 XPNPEP2 DPEP1 SIM2 FADS3 PRRG4 AFF3 EPHX1 CNTFR SMIM24 SMPDL3A GFI1 RAB6D KRT6A PIGZ ADAMTS1 ANG SMIM14 C3orf80 FRZB KIFC3 TBX4 DISP2 KCNN3 FASN CLIC6 SLC6A4 TMEM158 SERTM2 GPRIN2 FAM13C NEDD9 ILDR1 CX3CL1 RND3 JAKMIP2 PNMA2 DUSP10 THSD7A MMP2 CCDC102A SLC30A8 HSD11B1 CERCAM MATN3 MGAM SMTN CFAP57 EPPK1 CEACAM18 AEBP1 RORA ESPN ST6GALNAC3 SLC38A3 CD55 PLK2 MGST2 SPP1 NRXN3 SLC6A15 SLC22A7 TGFBR1 FSCN1 MYO7B TRABD2B PACSIN3 UGT2B28 TBXAS1 DNAH12 GALNT6 SUCNR1 MAT1A SH3RF2 PROC BMX PCDH9 FAM222A PRODH ACAA1 ZNF385D RAB38 FMO1 SYN1 CDS1 CA2 FLT1 STOX1 LHFPL3 COL9A2 PREX1 DENND6B FGL1 ANKRD29 WNT5A TPBGL MLXIPL TRPC4 TMEM231 COL12A1 DNAJB13 SGTB ARHGAP28 CRIM1 GALM SSTR2 EGR2 TM4SF4 AMN SYT8 CAV1 SYNGR3 BMPER EFNA3 NEURL2 UGT1A1 GNAZ SAMD11 STEAP1 IQGAP2 HAO1 GPR35 GCNA CYP4X1 TMPRSS11D SLC6A9 SLC15A2 PXDNL ST6GALNAC2 PNMT CP PRSS35 TMEM163 FREM2 PLA2G3 EFEMP1 FRRS1 PLA1A H1-2 WNT5B PLLP LIPC FGG CHPT1 GPRC5A PEAR1 EPYC SCARF2 FRMD6 HMGCS1 NEXN BNC1 FMO4 MMP10 ARMC12 CKMT1B ADRA2A GJA3 DGKG IAPP COL9A3 GATM APOA1 DUSP8 FSTL1 CCDC146 OAT CLDN7 SHBG SLC34A2 LEFTY1 EPHX2 TXK LGI4 STXBP5L CDH8 RGS13 LRP2 DUOX2 SMAD9 APOE FOXP2 UPP2 HS3ST1 GPR88 H1-4 SMIM32 TGFBR3 PNPLA7 DCX SOWAHB CROT PDE5A RGPD2 TAGLN GAL KCTD12 LAD1 F3 ATP1A2 HSPB8 TMEM255B JPH2 CARNS1 SERPINA6 ARHGAP23 FCGR2A CDH12 ELMO1 SIGLEC12 ELFN2 C11orf86 SLC47A1 GSTA4 VGLL3 KCNJ13 DAPK2 TNNT2 KLHL41 DIAPH3 PLCH1 LCP1 NAV3 CD74 H4C14 USP2 HS3ST5 RHBDL3 CPVL ACE2 DKK3 TMEM229B SCUBE2 FTCD TUBB6 KLRG2 CYP4B1 SULT1C3 PLCL2 ETV1 HSD17B2 BHMT WHRN CARD6 H2BC12 DHDH RAC2 RGS16 AHNAK ZNF853 ATP1A1 ANKRD36C SLC13A2 SEMA3E SRPX TGFB2 ABCC4 BEST1 LRRN4 SORCS1 AGBL1 KCNF1 MMP1 PECAM1 SGIP1 ACADL IL18 KLF15 GLUD2 TGFB1I1 ENOX1 JCAD RUNX2 PVR IL17RD GPNMB GIPR C3 KRT7 RASSF2 TF SYNPO2 PROSER2 FBLIM1 DCDC1 CXCL9 IL31RA WDR72 RORC ANXA13 EFNB1 NHERF4 UGT1A6 SLC4A3 KCNK6 PRODH2 CELSR1 GK DGKI PTK2B THSD1 LDOC1 CFAP263 LAMC2 GFRA1 C2 PZP DPYS TMEM169 VNN2 UNC13B TNFRSF9 CADPS2 PTPRS TENT5C SCNN1B ENTPD5 TMOD1 MERTK MGARP RANBP3L MLPH SEC16B ADIRF CDC42EP3 GRAMD1B GPR150 STEAP2 PHEX PIK3CD FAXDC2 TCN2 EDNRA RPL3L C11orf52 KCNH6 CENPE FMN2 AGMO TRIM10 OXER1 CDHR2 SORBS1 PXDN SLC2A14 C1orf198 ABCG1 SLC22A10 DLEC1 RNF152 HMOX1 LURAP1L ADGRV1 FLRT2 ERBB3 TSPAN12 RCSD1 SYP PTPRF SLC22A23 CACNA2D1 FRK IL17RB AMY2B PFKFB1 PID1 RHOU LAYN LAMA1 TNFSF10 ANO3 MUC13 MYO5A ITIH1 NSUN7 NPAS2 CTXN1 RNF224 AVP MESP2 PATJ SLC46A3 LGALS1 SEMA3A TRAM1 CEMIP SALL1 CYP3A4 SERPINA3 DSG4 SYT16 FRRS1L CHST3 CCN2 THRB DNAH5 SHISAL2B NUAK2 ABCA10 FRMPD1 CXCL5 SYDE1 FYB2 ADCY1 FLI1 ITIH2 CCR4 ARHGDIB PLG BMF TSPAN8 ARHGEF10L SEMA7A GPSM3 MYLK VTN CTSO H3C8 ROR1 N4BP2L1 KIAA0319 HABP2 KCNK1 AKR7L ARHGEF38 RGS7 SOX9 MGAT3 CPM ATOH8 ARL9 ONECUT2 FLNA KIRREL1 GJA1 AARD ATP13A4 MYO15B ACTN1 AKR1C3 ZCCHC12 CDHR1 KRT81 CDC50B TUBB3 NMNAT2 FGL2 ACY1 MGAM2 MINDY1 PDGFC TFF3 NUP62CL SAXO2 ACE PPARA CIDEC LRRC19 HPR ENC1 NOSTRIN MMP24 H2AC8 FOXG1 SMIM5 KRT34 PTH1R S100A14 COL17A1 PLXNC1 AXL MYOF SERPINI1 RASAL2 KLC3 APOA2 TMEM238 CITED2 F10 HYI PLBD1 ZNF385B MARVELD3 HDAC9 PALLD H2AC11 EHD2 AMOT SELENOP SHROOM4 PROM1 ZNF19 ANKRD1 OVGP1 MID1 GPD1 TKFC CHRM2 PLIN2 LGALS2 PEPD BDH1 CACNA1G ACP3 HEY2 CCN1 FAT3 ADRA1B KRT80 HAO2 GAS6 CDH20 KCTD16 PARM1 CD83 NR3C2 CARD11 PTGES3L-AARSD1 ANLN SH3YL1 NOTCH3 ALDH1A1 ZNF185 CST1 DGAT2 PDCD1LG2 ANGPT2 CMPK2 GLYAT PLIN4 G0S2 DTD1 KALRN MACC1 LOXL2 CLCN4 H2BC11 NPL LIMS3 PTRH1 TTBK1 SLC22A1 SLC30A3 SLC38A4 DIP2C GRAMD4 CYP2C9 SLC26A7 CLRN3 NPY1R CHDH BAALC IL7 PSCA LOXL4 CAPN5 PCED1B LBX2 FREM1 PLGLB2 DOCK10 CDHR5 UGT3A1 EHF MAN1C1 LRRN3 SRGN AZGP1 RASGEF1A ITGBL1 H2BC4 ANGPTL1 HSPB7 NEURL1 UGT2B15 UGT2B10 TIPE3 TMEM171 ACKR2 TRIM9 ENPP3 TRIM29 ADCY8 CAVIN2 MESP1 HSD11B2 A1CF UNC93A COL1A1 WTIP PLS3 POLR3G MDM2 OVCH1 TSHZ3 MT1E TP53INP1 PLGLB1 CHRNA7 AADAC CRISPLD2 EBNA1BP2 RIPOR2 DTNA DOC2A PLA2G12B DUSP1 ABLIM2 TJP3 FAH DNAH1 ANK3 MUC3A TLDC2 CXCL6 LCN12 ABCC11 LHX1 HSF2BP BAIAP3 FGF1 CDC42BPG GLTPD2 PORCN CYP2A7 KRT4 TARS3 KHK MLIP SPX VDR ACTG1 GPSM1 PDE6A CYP7A1 OAF TOX3 PRAP1 AMACR ASPM ADORA1 GBP1 NUDT13 ACSL5 XKRX PTAFR FOSL1 CMBL CD200R1L PGC PALMD F13B MYH8 TESMIN UGT1A3 AFAP1L2 RASSF10 CRYM TFF1 STARD10 CYTH3 APOL3 VIL1 GUCY2C TNFRSF19 GATA4 FMO3 TRIM31 UGT1A9 GLI2 SEMA6C SERPIND1 CNN2 GCNT1 CYP4A22 FOXJ1 FADS6 ABCC2 GGTLC2 RAB17 ADAM22 PECR SACK1F CYP4A11 AMOTL2 AQP1 MARCKS TRPC3 FLNB AJUBA MOB3B GRAMD1A CDH16 NTM TM4SF20 RFTN2 SPAG6 ST6GALNAC5 ACSM2B NALF1 NUGGC FIBCD1 KCNC4 CHST2 NPPB NEK10 CKMT1A FCAMR SKIDA1 SH2D5 AKR1C8 S100A4 DYSF CPS1 MIA2 SH3TC2 HTR1D CD36 TENM4 HMGA2 MN1 SOCS3 RNF128 TGFBI APOF KCNK2 CIDEB MYH9 MTTP TCF21 THY1 APOM GGT1 THBS1 TSPAN1 JAML PRKAR2B ZIC2 H2BC6 GALNT5 KL BSPRY CALD1 GJB2 LMCD1 LPAR3 TFEC DNER LRRC26 FXYD1 PIR ANKRD33B GBP2 NEGR1 HSD3B2 NDRG2 ITIH5 HAL VSTM2L BDH2 LRRC37A3 TRIM15 CYP27A1 FOXO4 MACROD2 OVOL2 PKLR TYRP1 ID1 FSTL3 WNK2 UGT1A8 RGS4 FBLN2 REPS2 DOCK4 CYP4F12 HGD BCAS1 RNF125 NHSL2 NABP1 FABP1 CRCT1 H2AC6 COLEC12 GPC3 TMEM45B SLC23A1 IRAK2 LIMS2 ADAMTS12 AGXT2 ABCA12 MEGF6 TFF2 HMCN1 TLR2 TMPRSS2 AGR2 TSPAN18 SRGAP3 CTSF SCN9A ITLN1 IL11 STC1 CFAP251 PADI1 PRICKLE1 RGS1 REG4 FXYD2 ACTB ANPEP ZMAT4 AKR1C1 SETBP1 EVI2B LRRC36 FAM151A ADGRA2 MSRB3 RASA4B CHI3L1 C4A MYADM SERPINC1 CD14 ANXA3 IDUA RNF182 H3C6 SLC26A1 BMP4 BHMT2 HS3ST3A1 SERPINF2 C2CD3 HTRA3 DHRS2 HSD17B13 SLC2A3 BLNK MEGF10 NPIPA5 NOTCH2NLR SLC10A2 ASPA PRDM8 PIGR SLC35F3 ACKR1 SLC38A5 SLC3A1 TAPBPL OLR1 TNS4 H4C15 DOCK2 PON1 MSN TRIP13 FAHD2B OIT3 SERPINE1 ITGA4 APC2 ADAM12 PAPPA2 POSTN PCSK1 SLC6A12 INKA2 H2BC8 ENTPD2 VSIG1 SPON1 GADD45B BKGD CDH17 S100P TANC2 SLC25A45 IGFBPL1 H2BC5 ALPK2 PTPRQ MT2A PPME1 CADM3 NEB FOXQ1 HKDC1 ANKS4B AREG DNAJC12 AKR1C2 SYT9 AGR3 PARP15 ITGA10 IKZF2 DAW1 NWD2 PPP1R13L TINAG PDGFB CCDC198 TIGD3 TLR3 EFCAB12 RUNX1 TMEM198 LRRC75B FGF5 FYB1 ANXA8L1 BCL2L14 VNN1 CYP4F3 C8G FAM131B PIK3R1 CITED4 ACMSD BHLHE41 RAMP1 AKR1B10 TMEM86A G6PC1 MAP3K20 ACKR4 RGPD1 C12orf56 STPG3 HIF3A ATP6V1G3 RETREG1 DEPDC7 MPZL2 AKT3 CEACAM1 ADAM19 ANXA10 AXIN2 MYH14 GBA3 BPIFB1 PIK3C2B APOD SRRM3 ETNK2 SGK2 KLB MCAM SERPINA10 VSNL1 RCAN2 COL8A1 A2M AWAT1 CXCL3 FSTL4 KLF4 ACVR1C GCNT3 CHN2 HR DIO1 MAOA LSAMP SLCO1B3 NRG1 ADHFE1 TCAF2 TFCP2L1 DMKN PPM1H NNMT MARCHF4 ID4 ID2 ADH6 PGM2L1 CALML4 NCMAP TUBA1A EGF RTN4R MARCHF1 UGT1A7 AIF1L LRRC66 PRRT1B F2 TIMP4 EMX1 TTR CNRIP1 HEG1 CYP2C18 IRF6 INHBA FBLN7 CRYAB AGFG2 MEIS3 DTHD1 APCDD1 CCDC80 BCO2 SLITRK4 LMO3 THBD SDC1 AMIGO2 CHML ROBO1 CCDC190 SLC44A4 COL5A3 RDH5 RDH12 LAPTM5 RAB37 GSTA1 GJB6 KCNMA1 MUC19 GALNT16 RNF150 HNF4G RFTN1 MYO1A ASGR2 MUC17 LBP NGF CES3 PAPLN FAM171B INSC ABCG2 AIFM3 SSTR5 ZNF488 CES4A TTC39A FPGT-TNNI3K ADPRHL1 GRAMD2A PMEPA1 ZC3H12D CDK6 CTCFL GLIPR1 CD96 MMP28 FSD1 PRDM1 RDH10 SLC37A1 HEYL SYTL1 TTLL6 POU4F1 NCF2 FJX1 CYP2A6 HPN TNFAIP6 CAV2 MEDAG CXCL8 SERPINE3 GPX2 EDIL3 CSRP1 C9 GARIN1A RAP1GAP HAPLN4 ARHGAP4 SLC22A3 CYP2C19 CUX2 CRIP3 SLC15A1 SECTM1 TMEM220 SLCO2A1 SEMA6A FBN2 CTF1 FZD2 FLNC TMPRSS11E ACOX2 ARHGAP29 LOXL1 MTMR11 CDH4 SSUH2 DMGDH MCF2L NPR3 FER1L6 GPM6A OGFRL1 ECM2 RASGRP3 ST6GALNAC1 MUC20 EMILIN3 GPR37 ZNF469 ADAMTS13 SLC44A1 LPAR1 BPHL MAP3K7CL CNTNAP2 P2RY2 B3GNT3 HSD17B11 SLC2A12 SCEL DPP4 ZXDB IGF2 SLC5A5 HLF PLIN1 TMEM179 AQP3 VCAM1 CAVIN1 TCF24 FOXD2 LBH SIAE CRP EVPL SACS BACH2 ADGRF5 H2BC15 C2orf72 HPGD CYP3A7 IL7R GHR STARD13 DNAH7 SOAT2 MAOB NKX2-4 MAN1A1 TMT1A NRTN ACSM2A GRIP2 SLC27A3 PTPRR FMO2 SLC5A9 CCND1 TSHZ2 GPR153 PCDH7 MRC1 CAPN8 SLC6A13 FBXO36 CACNA1D KCNJ3 MMP7 HRG CGNL1 LYZ SPOCD1 SLC13A5 SLC26A3 OTOGL COMP MUC5B NLRC5 PALM2AKAP2 CYS1 GPT LAMA2 GC TMT1B TPM1 KCNJ2 ACTBL2 PTPRC GPR17 DENND2D ADAMTS8 DEPTOR PDK4 ST3GAL6 SLFN12L CYP2J2 PLD6 SGCD ITIH3 MT1G CACNB2 NELL2 AQP7 PHYHIPL LRRC31 HBA2 FAM167A THBS2 UGT2B11 TSPAN13 FHL1 MAFA PRG4 FAM171A1 TRPV6 CAPN6
